Paper: PMC12230005 (part 4 of 7)
Gene lists read by software from the paper's tables and supplementary files (Rummagene). Names were converted to human gene symbols, whatever the organism studied; row order is not kept.

Column: Table3.xlsx-Hematopoietic_stem_cells-names
Genes (1603): POMP, YPEL5, RPL14, KMT5A, TAFA2, RNF213, IRF1, TPM1, DUSP1, GNB2, BCR, PDCL, OGFR, MARCHF5, DNM1L, PPID, TLE5, RAD23A, NAA38, PAIP2, RBPJ, LRRC57, DIPK1B, MPHOSPH6, SFT2D2, CD79A, GNAS, MSRB3, MACROH2A1, UBL3, CSRP1, CLNS1A, RPL12, PHACTR4, SUB1, CSNK1E, RILPL2, FOXJ3, XPNPEP1, CHP1, NDUFS5, TNFAIP8, XRCC6, EIF3L, PDE4B, YBX3, SELENOT, KDELR1, TM9SF3, ITPRID2, PDCD4, TMEM14C, PARP14, EREG, MTRF1L, NDUFA12, LTA4H, LTAP1, TERF2IP, NDUFB6, SMIM3, SMIM26, VAV3, RRP15, LBR, RPL10A, CUX1, SLC66A2, CLN8, TRIM13, CD247, NDUFA3, ETS1, SFPQ, NDUFA10, AFF3, ANKRD13A, SPAG7, UQCRB, DEDD2, BACH2, N4BP2, CYB5R3, LAPTM4B, PHIP, MACO1, MLLT6, IL2RG, ATG2A, ACTR2, SYPL1, SECISBP2L, CD8B, BIN2, QRICH1, ARPC3, DDRGK1, SLC25A3, PIK3R1, CHST12, IFI35, MAEA, C1orf122, WDR20, ARHGDIB, ACBD5, SKIC3, NR1H2, BNIP3L, CNST, ARFIP2, PTMA, TFPI, PHB1, EIF5, POM121, PRKACB, COPS2, NDUFA5, BASP1, RASGRP1, TMEM220, BRD1, SPOCK2, YWHAH, GATA2, PSME2, LDAF1, TYW3, RAP2B, CPT1A, SNRPA, OS9, NONO, ATXN10, GSTM3, UBE2D2, LAT, FRMD8, CLTA, PRKCB, KLHDC3, GOSR1, MAP2K1, PDZD8, TXK, ATRX, DNAJC21, SQSTM1, TCP1, TRIM8, RAB34, PQBP1, HDGFL3, IFI6, ARID5B, GNAQ, STXBP3, HNRNPK, RELL1, PPA1, PLIN3, GZMA, LYL1, SEC63, DUSP2, HELZ2, ISG20, COMMD7, ELOVL5, CCNC, ZMYM2, ALDOA, EXOC1, DAZAP2, EIF3M, FMNL1, RACK1, AFTPH, HLA-DQA2, ATP5PD, KDM5B, MTURN, WAPL, CFAP36, NME4, TRIM44, JCHAIN, LAIR2, ERGIC3, ARHGAP24, ZNFX1, WDFY1, CALU, POLR2J, TRAFD1, ANKRD44, SELENOM, PTBP2, RTRAF, MTHFD2L, BCL2, SSR3, PLOD2, GADD45B, ARF5, DAP, CRBN, ACADVL, RC3H2, ILF3, RPL26, RASSF1, CAMK2D, TYROBP, ITGA9, SBDS, EPB41, MAN2A2, H1-3, TNRC6B, DPM3, XTBD1, ITGAV, ADD3, ATF2, CCNI, RPS10, JUNB, TCERG1, ADIPOR1, PLXDC2, COX7A2L, SUCLG1, RAB11FIP1, INAFM2, USP12, EVA1B, ATP5F1B, POLR3GL, VBP1, LY6E, SPATS2, CD69, LRRC75A, CNOT6L, CCNG1, HMGB1, TENT5C, BLTP3B, ITK, RAE1, CALM2, YTHDF1, MAP7D1, SEC62, TAF9, COX11, VPS51, NDUFB5, EML4, LAPTM4A, RPAIN, RPL34, TCEAL8, COG3, XAF1, ZNF35, IGFBP7, LEF1, SLC25A24, CSNK2A1, SRSF7, NOP53, AHCY, EIF4A1, MYCT1, SH3BGRL3, USP14, NOP16, CNRIP1, PHB2, NBL1, MTF2, EVL, FAM228B, MRPL22, UXT, CD55, CSNK1A1, FOXO3, GATAD2A, PPP3R1, SMARCC1, CD2AP, ALKBH5, PDLIM1, ZNF160, ZBTB20, CCNL1, ARL5B, EIF1B, ACP1, CALM3, SRP9, PARP8, ARAP2, RABGGTB, RNF168, GPBP1, CACUL1, RBM33, C18orf21, CCDC47, RAB7A, HSH2D, TP53INP1, HSD17B11, ITGB2, PJA2, IL18, CEP350, IER2, UBAP1, RNF111, PRMT2, SOX4, MADD, UBE2G1, GFOD1, FAM124B, ELK4, TXN, SH3KBP1, MT-CO1, ATP6V1E1, PLAC8, GUCY1B1, SAP18, TARS1, ACSM3, PER1, WIPF1, TACC1, DNAJB6, SYNE2, APOC1, TMED2, USP3, TCAF1, HLA-DMB, RNF10, COMMD3, TYMS, RNF19A, SAFB, SLC25A6, DDAH2, HINT1, MAP3K3, RAN, CCND2, PRXL2C, CYLD, ZFP36L2, BCL2L11, LNPEP, RPL7, HMG20B, HLA-DPA1, ECH1, FKBP14, BLVRA, PSIP1, SMPD4, RRBP1, TIMP1, ACTB, BTF3, EPSTI1, TMBIM4, FCGRT, UBE2I, TAPBP, GNG2, PHF6, INTS6, CBLB, CORO1A, AIMP2, ATG12, NELFCD, UBE2S, GNA15, QKI, PNRC1, IFIT3, ERH, CDC42SE2, TUBA1B, PSTPIP2, FCRL1, MALT1, ZNF326, MED4, ASCC3, RPL37, RAB13, GPATCH11, VAMP2, NCOA4, ADD1, FGFR1OP2, FBRS, MOB4, H2AZ1, CTSS, CLIC1, GINM1, NR4A1, IFI27L2, RPL5, SMCHD1, SRRT, H3-3B, CYTIP, GNAI1, RPL38, DOCK8, LETMD1, RPS4X, N4BP2L2, PRPF40A, RESF1, ZNF385D, VOPP1, APOBEC3G, C11orf58, MXD4, CLPX, WDR74, PLP2, ZNF706, TLN1, HBS1L, CRYGD, SF3A2, RRAS2, FBXO33, RHEB, DHX29, COX6A1, SVIP, CCDC25, C8orf88, FYTTD1, SERPINE2, STAG3, MRPS27, RPS24, HIGD1A, PHF12, VKORC1, SMAD5, TAF4B, POLR2C, H1-2, FKBP2, KPNA4, ALYREF, FAR1, PSMB1, SYS1, PLSCR1, TATDN1, MPC2, WASHC1, GIMAP7, ZNF711, PARP9, RAB30, PCBP2, RPL39, CCT3, EIF2AK4, SLC37A3, RPS2, DNAJB9, HSF2, NCBP2AS2, OPA1, TNFRSF14, TPP2, ZC3HAV1, HECTD1, GTF3A, PITHD1, GDE1, CANX, PCBP1, MTMR9, GTF2H2, DCP1A, NEDD4L, IER5, CTNND1, YWHAE, NRAS, GSE1, SERINC3, ITGA2B, GPBP1L1, LSP1, APOL6, EIF3F, YWHAQ, GIT2, PTPN1, GABARAPL1, CD3E, ATP5ME, RPLP1, CMPK2, CD48, ATP5MC2, RPS13, INPP5A, CDS2, PNPT1, TGFBR2, SKAP2, FBXL12, PTPN2, USP46, UBE2L6, ZNF43, IFTAP, GADD45A, CACNA1A, HACD1, LATS2, CYBA, PSMC1, TTC21B, UPF3A, RTF1, TES, GOLGA7, CPVL, ZFR, ASAH1, NDUFB1, NFKBIZ, USP16, SDF2, DCTD, CDK6, SPRY1, FTH1, NUCLEOLIN, CIMAP1B, SDF2L1, PHF20, IFITM3, GRK3, ACTG1, GSTK1, GDI2, OAS1, CD83, POLE4, RPN1, IL15RA, MAPK14, SAMD4B, ABCC1, HSP90AA1, CD3G, TUSC1, RIOK3, HLA-E, FOXP1, TSPYL2, EEF1A1, PHACTR2, NOA1, SESN1, CD22, KDM1A, RNF103, SLCO4A1, ATP5F1C, GOT2, LAP3, BRD2, UBE2R2, NT5M, DUSP11, BEX3, H4C3, MTCH1, RPL32, LPCAT3, IRF7, KPNB1, HMGB3, YWHAB, TRIM22, PPP4R2, VEZF1, DTD1, VDAC3, SPAG9, RUBCNL, SLC26A2, BRWD1, PHF11, CDC5L, PAIP1, MYB, RPS3A, PPP2R2D, DDT, NFKBIA, CHPT1, GCC2, METAP2, TMSB10, HOXA5, ABLIM1, STXBP5, ALKBH7, RUNX3, RORA, UTP11, MBOAT7, ARL6IP1, SDCBP, ATP5PO, CAPN7, NET1, TOX4, UBXN7, SHOC2, SCGB3A1, MIDN, NPW, GPSM3, WHAMM, CCDC88A, DYNLL2, HLA-DRB5, USP22, JARID2, NDUFV1, PTBP1, COX19, FCHSD2, MT-CO2, ADNP2, RBM26, UBL5, RNF7, STAU1, CXXC5, ARPC5, SENP5, EHD4, PRDM2, FBRSL1, EZR, MED21, FOXK2, RBM8A, PRDX5, MYG1, TET2, MT-ND2, STMN1, CDC14A, NUDT21, GLRX, SWAP70, LAPTM5, CSTB, SSBP4, APOL3, CD63, DDX60L, MAP7D3, KDM3A, FBXO6, SEC14L1, KBTBD2, GPATCH2L, CXCR4, CSNK1D, SH3BP5, NDUFB4, MAFG, RNF144B, BEX5, RPS14, H1-0, IPO5, IFIT5, IQGAP1, RAB18, MTA1, LY9, YWHAZ, HLA-DMA, NXT1, GMFG, RIPK2, HMGA1, CCL4, MIMS2, ATP5MG, ZBTB16, RASGRP3, GTF2F1, H2AC25, IKZF1, KAT8, ATF6, PRSS57, STRN, HERC1, TTC19, STK17B, SAMD9L, ST13, CARD19, NPR3, ANKLE2, DNAJA1, MRPL55, ERO1A, NUB1, BPTF, EMP3, NKG7, SPEN, SOD2, ADAR, NDFIP1, NEU1, GABARAPL2, ARRDC2, TRIM23, MXD1, CREBRF, SHFL, RTN4, SP110, MRPL54, PSMB8, OLA1, SLC38A1, PARP12, LSM2, SPINT2, EIF3H, HNRNPA1, DCTN2, RSL24D1, SEPTIN6, DLD, PMPCB, IGBP1, MSI2, MX1, CCDC85B, UBE4B, DOCK10, ITM2A, SLC39A8, CD96, ATF7IP, PYHIN1, SCAF11, ARID4B, SMAD3, RPL4, CD40, FAM107B, CMAS, ABRACL, TMEM156, RHOH, SNRPA1, FAM168B, IP6K1, HPS4, KIT, ASNSD1, CCT2, ANAPC1, GUK1, S100A4, TARBP1, ITCH, CCT4, MIF, GALNT1, CUTC, ZBP1, KLF9, PMAIP1, TIMM13, RPL35A, TOR1AIP2, STK17A, CCAR1, CAT, TGFB1, TUBGCP5, EIF3I, PSME4, CIB1, ISG15, GUSB, DENND10, LDHB, SLC25A36, LMO2, RPL36, SERPINB6, PTPRA, MT-ND1, CLU, ARL4C, YBX1, RGS1, COX7A2, SMOX, LRRFIP2, WBP11, ATP5F1A, HBB, MEIS1, BEX4, SERF2, LPP, HADHA, TKT, LGALS9, BLVRB, RPS28, SP140, PHTF1, TMSB4X, PRKAR2B, NLRC5, CENPC, VPS26A, RB1, ANKRD28, YY1, CDK4, CEP57, THYN1, ATP6V1F, NSA2, SEC11A, RPL36AL, CHKA, VPS13C, MYL12B, MPST, TNFAIP3, TSPO, SMIM1, PA2G4, SPPL2A, SMIM24, RNF114, RPL17, DNAAF2, RNASET2, GANAB, AP5M1, PRKAB1, ETS2, TMEM14B, BAX, UBE2K, SFR1, RPLP0, CACYBP, ETV3, ARID4A, AVP, CSNK2B, OXA1L, MX2, JMJD1C, ESYT2, MYL6B, PPM1K, NFIL3, UBE2A, GBP2, H2AZ2, HLA-F, MDH2, PDRG1, IMPA1, STUB1, PKIG, HOXA9, RALY, PGD, PNMT, ARMH1, H1-4, MT-ND4L, CD3D, WARS1, RAB11A, CCT8, CD53, F2R, TFR2, BBX, RPL8, CA2, CPPED1, CEBPZOS, HLA-A, ZDHHC24, ZNF654, SMS, FOSL2, GMPR2, GOLGA8B, PLEKHJ1, NDUFB8, GSTO1, YBEY, CAMLG, SYAP1, OAS3, MT-ND3, PRDX6, SEC23A, CTSF, MBNL2, TAGLN2, CCL5, DHX30, PSAP, CD82, SAT2, FDX1, RPS6, RTN3, RPS8, DNAJB1, FBXW11, OSTF1, GZMH, ANGEL2, GBP1, SETD7, CAP1, CFLAR, NECTIN2, HNRNPA0, JUN, FLOT1, ZNF580, BCAS2, KLRD1, GTF2A2, AKAP19, SORL1, HLA-B, LEPROT, GNLY, NKTR, HERC5, COTL1, CNIH1, RNF11, SLU7, RAC2, CD9, ARHGEF1, RCAN3, IFI16, SUPT4H1, UBE2J1, GZMB, BLMH, IP6K2, DDX42, MT-CYB, EEF1B2, BLOC1S1, ANKRD12, DBI, LRBA, HLA-DPB1, SLC35B1, RAC1, STRBP, EEF1D, MAD2L1BP, KHSRP, CD59, SEC22C, SAP30, IST1, MAX, FUS, TMEM243, SSBP2, MRPL23, IFRD1, TAGAP, HLA-DOB, SAMSN1, TIA1, ORC4, ALOX5AP, COBLL1, ARLN, MT-ND5, ARHGAP45, MPP1, ETFA, RBCK1, NACA, HEBP1, ATP5PB, DDHD1, SOS2, RSAD2, BRD7, ZNF100, RAB9A, SAMD9, TENT2, KPNA3, AHCTF1, COPS3, BSPRY, DALRD3, FSCN1, NUCKS1, IFI44L, TFDP2, MBP, NAA16, BCL10, CMTM6, ANXA2R, PPP6C, ATP5MJ, UBAP2, DBNL, SOCS1, FYB1, MLLT10, ZNF638, CRYZL1, GSPT1, SOCS2, ABHD17A, EIF4H, ZNF766, HECTD4, BZW2, BMI1, CSF1, CYTL1, GBP5, ZNF791, EIF2S3, LCP1, TAX1BP1, BANK1, MLF2, CKAP2, N4BP1, BTG1, PCBD1, POLB, IFT20, MYLIP, MYCBP2, PFN1, TSC22D3, H2AC20, MRPS21, SUPT6H, MRPL36, CCR7, NASP, CD81, FXR1, CD7, GZMM, ATP6V0A2, MYL12A, HMGA2, RB1CC1, TYMP, TCF7, OAZ1, MEF2C, HSP90AB1, LCK, SEM1, TBXAS1, SLBP, RPL37A, RNF145, TRAF7, PAXX, PAX5, TRAPPC4, PGRMC1, CDADC1, RNF38, SLC40A1, ANAPC16, IFI44, IGF2BP2, HDGF, BEX1, DDX21, ZNF267, MRPL14, RDX, ATP5PF, DHX15, AIF1, MPRIP, ARL8A, CMTM3, H2AC6, PCGF5, DCTN4, SLC25A5, IMP3, CLINT1, HELB, FBXO11, PSMD4, STRAP, CMBL, CD52, SEPHS2, DAPK1, EGFL7, NDUFS1, SLC25A37, SP140L, ODC1, DRAP1, H1-10, RPS9, COX6B1, SERPINB1, ATP5MC3, CD74, ATP6V0E1, YEATS4, LAMTOR5, TUBGCP2, RPS6KA5, G3BP2, FUNDC2, GGNBP2, KIF13A, OAZ2, IL7R, TNFRSF13C, CLEC2D, ERAP2, RANBP2, SSR4, HADH, LMAN1, EIF3D, REL, PIK3IP1, NUP98, MRPL45, MRTO4, ZFP36L1, KIF13B, UQCRC2, HLA-DQA1, MED10, PAFAH1B2, NCBP3, GOLPH3, ZYX, SF3B5, EPC1, SH3GLB1, CTNNA1, ARPC5L, GBP4, NDUFB9, GSDMD, RPL7A, ATP8A1, ATP2A2, DDX17, EIF3E, RBM42, PTP4A1, CDKN1B, SCAMP2, FHL1, PSMD12, CDKN2D, IMPDH2, HCLS1, ZFP91, HLA-DRB1, KRT10, SSX2IP, PSMB9, IRAK3, DNAJC1, RPL22, BCL7A, DTX3L, CKS2, LRRC40, WIPI2, MYH9, MOB1A, GAPDH, RPL31, CDV3, RIT1, FBXO42, CNIH4, ARMC8, MAP3K13, DAPP1, TAP1, UBE2M, APEX1, HSPD1, GRHPR, RBM15B, STAT1, NENF, RSL1D1, KIAA0232, CLTC, IFITM2, RSRP1, CCDC12, METTL23, ARPC2, ICA1, NFKBID, RPS26, RNF130, PHC2, NCK1, FCGR3A, HHEX, UQCR11, RNF181, CEP170, LYSMD3, OSTC, PPME1, UTRN, CD37, RPS3, ZNF254, ZCCHC2, IFNGR2, EDF1, GLUL, MGST2, TRIM28, HLA-C, MLLT3, UCHL3, SLC35D2, ITM2B, CKLF, KLRB1, SRI, GPRIN3, AKAP8L, MED9, USP36, CHCHD10, IRF9, B2M, ENY2, APOOL, SLK, SMN1, RANBP9, KIAA1586, MS4A1, S100A6, PSME1, MATK, MORF4L2, ARID1A, LIMS1, RHOBTB3, RPL24, CCDC28A, TMED10, PTPRC, NMD3, ENPP4, LUZP1, DDX5, MXRA7, SMARCA2, PTPN11, TMEM50A, HADHB, CST7, LMBR1L, RALGPS2, IL32, FOS, PAK2, FYN, TLK2, TSTD1, MTHFD2, NFU1, CCDC88C, SUZ12, CTNNBL1, CCNH, VEZT, TNFSF10, PRRC2C, NDUFV2, GATA1, AP3B1, LMNA, NPDC1, TUFM, MAZ, RPIA, RPS17, TRIM24, NT5C3B, ZNF394, LTB, DYNC1H1, TBC1D23, SLC31A1, FAS, CHMP3, SYF2, TMEM123, STK10, PPP4R1, RNMT, PRKAB2, DBF4, VDAC2, POU2F2, TMED3, STAT5A, AFF4, CALM1, ATM, CHMP2B, TNRC6A, HNRNPL, VAMP5, PABPN1, OASL, NPM3, CORO1C, NAP1L1, CPSF7, HIF1A, IKZF3, ARID1B, RPS21, RNPS1, UTY, DPP8, MT-ND6, RPL36A, CHIC2, CASZ1, TMOD1, PABPC4, MCTP2, PRF1, LAMP2, AKR1C3, SNRNP40, GPR174, KRT18, JAK1, ATP2C1, CCT6A, TCEAL9, CST3, MCUR1, PIK3CB, AMD1, FCER2, EIF2AK2, KLC1, WDR45B, PPP4C, ZFAND1, IL4R, ALDH1A1, M6PR, GOLGB1, PARVB, CSNK2A2, MTCH2, HOXA10, ANKRD36C, RTCA, BAALC, TPGS2, CD34, C1D, BORCS7, ELL2, RPP30, BCAP29, AREG, THG1L, OAS2, PLAAT4, CENPV, CYRIB, SSU72, EIF4B, AATF, TSC22D1, ETF1, EIF2AK1, METTL16, UBALD2, NFKBIB, ACTR1A, SAP30BP, MED13, WAS, MGAT4B, TSPAN13, MFF, JUP, STAM, MOB1B, KLHL24, ARF1, MVP, CD19, PTTG1IP, MAP1LC3A, MAFF, RTF2, ESD, VIM, HNRNPA1L3, ARID5A, MT-ND4, SUMO1, PLEK, CD2, CCNY, RPL29, HERPUD2, BATF, STAT2, PIM3, ATP6V0B, SRSF2, RBMX, FNIP1, MT-ATP6, ANP32B, FBXL20, STIM2, SP100, NDUFS2, CFL1, TUBB, TAP2, TPM4, REST, MRPL33, CSDE1, UQCRFS1, CMPK1, SCFD1, TMEM256, RPS15A, CD36, HLA-DRA, MYD88, CHD2, FBL, HNRNPDL, UBE2H, UQCRH, IRF8, FAM174C, H2AJ, MMADHC, SDE2, LAMTOR4, LARP1B, MAPRE1, SSR2, SELL, TALDO1, PUF60, EBPL, MCL1, CNOT11, CFAP68, DDX24, PFDN4, TESMIN, CHD3, SRGN, XBP1, CCDC91, RPS18, PKN2, RPL6, TAL1, TCEAL4, SEC11C, CCNB1IP1, TOP2B, CRTAP, USP47, DDX18, TAB2, SND1, ATP8B4, SCCPDH, IFITM1, ARPC1B, GLIPR2, LCMT1, KIFAP3, TOMM5, EMID1, HCST, ABHD14B, EEF2, PABPC1, NDUFA1, ARHGEF2, PSPC1, RPL9, BID, RPL3, MIDEAS, STX7, MMGT1, PICALM, HAPLN3, SF1, PTPN7, CTDSP2, MRPS35, ACIN1, PPP1CB, SYNGR1, CREG1, YY1AP1, ERG, NDUFS4, ABO, FAM133B, RBM38, HNRNPD, SMAP2, FGFBP2, PNRC2, TMEM183A, NCF1, CD109, SATB1, RNF24, TOPORS

Column: Table3.xlsx-NK-names
Genes (2375): CSNK1D, CHURC1, UBTF, M6PR, EIF4E, GMFG, RAD23A, MCM6, ARL6IP5, WDR26, H2AZ2, TSLIG2, RYK, GNB1, HSPD1, PRP4K, APOBEC3C, TFDP1, PDCD2, SLC35B1, RAB3GAP2, AKR1A1, SPOCK2, IRF2, KANSL3, FUOM, RBM39, NRGN, SRSF3, CLPX, SRGN, EMC10, EHD4, CSRNP1, GOLGA2, MXD1, DTX3L, ATP5ME, ATP5IF1, GGA1, MT-ND1, PHF14, PDE4A, GLIPR1, SLC75A1, ICE1, PTPRJ, SMAP2, ATM, RUNX3, UBE2J2, ATP11B, RAP1B, UBLCP1, R3HDM2, AMD1, C11orf21, SSR4, DAP, HNRNPL, HBA2, JTB, GSDMD, PRSS23, ACAT2, TBC1D15, INPP5A, XCL2, TUBB4B, UVRAG, TOP1, NFU1, TUBA1B, TAMALIN, DNM1L, TCERG1, PSPC1, CBX4, NUP50, KPNA1, UQCR10, CTNNAL1, ZCRB1, KDM5C, NDUFB7, PPP1CB, POLR2M, YPEL5, PRDX2, CTSD, ITPA, MGMT, TNKS2, RPP30, RARS1, CTDP1, SCAPER, CCPG1, RPF1, CUL5, NPC2, SEPTIN1, RNASEH2C, POM121, SNX10, SLC35A3, SLAMF7, CST3, TNKS, MYL12B, PHF5A, ITM2B, LEMD3, PPBP, GOLGA8A, SAMD8, TAGLN2, PIGC, PUM1, CTDNEP1, ARPC3, MZT2A, CCDC47, STOM, ITPRIP, POLR2E, PATL2, HMGN3, MEA1, MRPL23, PAN3, IL16, RNF125, KPNA4, LMBR1L, RPL9, PMM1, HAUS3, LMO4, CCDC25, SFPQ, XPO4, CEMIP2, MEAF6, IFI16, SKAP1, UBXN4, YTHDF1, LSM12, NSMCE1, PQBP1, SPTBN1, CALM3, CST7, TOPBP1, ACTR1A, RPL36A, CIMAP1B, TDP2, SLC38A10, ATP5MC1, CRTC3, DNASE2, PPP6R2, NR2C1, HBP1, PSMB10, RBM18, MBNL2, PTGER2, IMP3, TIMM13, KIR2DL1, PLEKHO1, MTMR6, ZMYND11, TSLIG3B, EWSR1, SNX2, KLF2, AGO2, HGS, TMEM183A, TGFBRAP1, SERINC1, DHRS4L2, PF4, NDUFA5, TXK, IGBP1, EIF3I, TSPAN2, RELL1, MED13, RHBDD2, ZNF254, CRELD2, OCIAD1, AKIRIN2, MRPL9, CKLF, VPS28, SLC7A5, LARP7, PHYKPL, ZFP36L2, CWC22, CCNY, TMEM109, SEC22C, NDUFB10, ZFAND6, MRPL22, IKZF1, FRYL, PCNT, JAZF1, ZNRF1, AKIRIN1, PGRMC2, KPNB1, ZFP36L1, TAB2, DUS1L, ANKRD44, HPGD, FAM133B, NSFL1C, USP9X, UPP1, ATP5F1E, NDUFB11, PLEKHA1, RPL14, IKZF3, RUNX2, MXD4, NDFIP1, NCBP3, DEDD2, DNAJB1, IL2RG, DHX8, RGS2, PARD6G, RAB11A, CLIC1, JMJD6, CMTM3, LAMTOR2, PXN, SESN1, SMIM13, TREML1, DDHD2, RPL22, EEF2, PPP1R14B, SLFN5, PGK1, KLRB1, SNIP1, GMCL1, JMY, NDUFAF5, EPAS1, DHX30, APC, ATRX, ZNHIT3, TRAPPC10, TCAF1, ZAP70, ZBTB7A, SERPINB6, PDE3B, MYL9, SLF1, PPP1R18, IL7R, IGFBP7, MCRIP1, GCH1, CD244, CGRRF1, DOCK10, TSG101, PCNX1, FGR, PMAIP1, LTAP1, SOCS3, RHOH, CDC14A, RPL27A, GOLGA8N, PARP1, SMC3, SLC43A2, CHCHD5, BRAP, ZNF791, SFSWAP, MTURN, TFIP11, HIGD2A, RAF1, IL2RB, PELI1, LEPROTL1, CCSER2, NDUFA1, ESCO1, ZNF654, CAP1, NAA10, HINT2, NRDC, SRRM1, CANX, APOL6, SYAP1, ITGAE, DPP8, KCTD20, SMPD4, TYMP, RPL6, FKBP1A, NME3, COA1, METTL14, TNFRSF1B, CD3E, CHD8, RNF19A, MTRF1L, STAU1, GAK, CCND2, COX6B1, LBR, PUM2, BIN1, ACBD5, MBNL1, TSPYL2, TSPAN32, ITGAX, JOSD1, DUSP10, SAMSN1, RBX1, ATOSA, ASAH1, ZDBF2, COX4I1, RELT, SUSD1, MPG, ZBED4, ANKRD10, DUSP23, SIPA1L1, PKN1, MT-CO3, FERMT3, BRD10, MT2A, CAPN2, SFXN1, AP1G1, RTN4, LPP, ARPC2, TMSB10, RBM26, ARHGAP30, TGFB1, EXOC4, HSPA13, RIT1, APOM, RABL6, CHST11, KLRD1, GNAI3, SLFN12L, RASGRP1, GNL3, LMNB1, CSGALNACT2, RLIM, PPP1R16B, MAF1, CRTAM, RAPGEF2, ANAPC16, KLRC2, ARL8A, ARFGEF1, HDIP1, PITPNB, SAT1, HSF2, GZMM, FBXO7, DHX15, KDM6B, FAM111A, RABAC1, LCOR, ABLIM1, NINJ1, HLA-DMA, KIF21B, GAS7, CSNK1A1, ATXN1, PDRG1, DNAJC2, FBXO21, ANTKMT, UIMC1, HERC1, H1-3, ACIN1, HERC5, ATP6V1E1, MALT1, AFTPH, G6PD, GRK2, DDX60L, GOLGB1, DGKA, BIN2, HLA-DQA2, SC5D, SNX9, ANGEL2, STING1, DDX60, SAFB2, FKBP8, GMEB2, HYCC2, GMFB, FUNDC2, LGALS9, CPNE3, PLEKHM1, OSBPL2, RAP1A, MT1E, KLRF1, CNOT1, NSF, PLEK, ANKRD11, CD3D, NT5C, SSNA1, C1orf56, MANF, METRNL, TRA2B, EIF1B, RAN, TMSB4X, PTTG1IP, IREB2, MRPL1, PHF20L1, TSTD2, GRAMD1A, LSM14B, ATP8A1, DECR1, TUFM, THUMPD3, HMGB3, FAR1, HSPA9, SSU72, ARHGDIB, KIF1B, IKZF5, UBE2G1, RPAP2, UBE2B, OXNAD1, FDPS, PGAM1, MAPK8, CCDC186, CASP8, TXNIP, PTP4A2, MMD, CCDC124, GPAA1, PSMC5, SVBP, ZNF267, SAMD9L, S100B, HLA-B, POLR3GL, PSMD4, MADD, TECR, COTL1, SPCS3, RANBP2, RPL7, PRDX6, PDIA3, CAPZA1, PSMB3, SIRT2, SYTL3, ISG20, ATG14, PPP4R3A, RPGR, ARPC5, AFG3L2, ATG3, SLC25A3, MAT2B, SRSF1, PIK3R1, IFITM3, UNC119, POLR2J, UBE4A, ELMO1, OAS2, NUP58, USP47, DDX52, CORO7, HLA-DPB1, FYN, HNRNPUL1, BCL2L11, SRSF10, RPL13A, SLC38A1, APMAP, RAP2B, RPRD2, ELP5, HNRNPH1, PIAS1, UTY, CD53, ABCB1, RB1CC1, MED4, COMMD3, GZMK, SRSF5, RAC2, PAXBP1, EPC2, RPS17, SLC35A4, FIBP, CDK12, STARD10, PDLIM2, ZFR, BORCS5, TAPBPL, HSP90B1, HPS1, POU2F1, SRP9, RRP8, ATG4B, EIF5A, MAP4, IK, FAS, SNX4, BTG3, NLRC5, KDELR2, CEBPZOS, AKAP9, NEDD8, ATXN10, HDDC2, SMIM10L1, DDA1, ABL1, RPN1, RPS6KB2, DUSP22, KPNA3, ACAA1, CDK11A, SRRM2, ATP5F1D, OSBPL8, MVP, SLAIN2, CD99, VASP, CFLAR, TMC6, VSIR, S1PR5, HEATR1, RNF11, CMIP, MRFAP1, COMMD2, PIK3CG, SPCS1, CCNG1, RPAIN, NTMT1, OSER1, FRG1, TMEM219, PTGER4, SAFB, SKAP2, SRSF2, DCTN6, FSAF1, PCNP, ARRB2, TLK1, NCOA4, RNF40, ZNF699, PARP8, SARAF, TMEM248, KCNAB2, PER1, RBM34, GPCPD1, HSP90AB1, CAMLG, PLEKHM2, TIMCC, TPST2, TMBIM6, ARID5A, MYO1G, KMT2E, TOMM22, TMEM50A, SNRPD3, DPP9, PGLS, DHX40, RABGGTB, SP110, MBD2, CRYBB2, EEF1B2, PRKAR2A, MMP24OS, MACROH2A1, UQCR11, MECP2, NONO, NXPE3, TZMP1, WDR45, VIRMA, UTS2, PSENEN, MLF2, STAT6, LRRC75A, NAA16, MIF4GD, GZMB, NKG7, MYLIP, TAP2, TATDN3, LGALS1, CADM1, TLE5, MAP3K3, BAG1, FBXL3, MLLT6, RPS6KA1, GFUS, DHX36, SMC4, PPP1R10, VPS4B, TTC7A, CUX1, PARP12, REEP5, GARRE1, RBM5, STAT1, NDUFAF8, MIGA1, SETD1A, LUZP1, CNOT2, HEBP2, MDH2, PSME4, CAB39, AHCTF1, CD55, IER3, DESI2, PSTPIP1, RPS6KB1, BANP, SERTAD2, THOC1, MIA3, MYADM, IER5, SCP2, COX20, CYFIP2, S100A4, NIPBL, WHAMM, PIGK, MT-ND3, TMOD3, SOAT1, ARPP19, MRPL52, ENSA, RPS16, GZMH, CTDSP1, CWF19L2, NCOA1, DDX39B, FLOT1, CNN2, BCAS2, NDUFB3, CCAR1, ELOB, ATP6AP2, ARPC1B, TBC1D2B, FKBP3, KDM2A, PAIP2, AHI1, HLA-DQA1, SNRNP40, NOL10, CCL3, NAA30, PPP2R5C, NDUFAF2, FAAP20, PNRC2, RBM27, ELP2, SYNJ1, MVD, EMC6, RPS26, EIF3E, JUND, ADAM10, RAP2C, TRAF3, PDE4D, BOLA3, TIAL1, DDX42, GRK6, CPNE1, NACA, CTNNB1, MED15, HELZ, TAF1D, PPHLN1, SRA1, CSNK1G3, CHI3L2, HIPK2, DHRS7, PRKCB, MAP4K5, KDM5A, BRD1, KLF10, FOXO1, SNRPD1, EEF1A1, SUPV3L1, HENMT1, LY6E, WAC, SNX17, CCND3, YLPM1, SLC37A3, IFNG, ZDHHC24, RPS11, SLC35E1, ZDHHC7, HNRNPD, FGFR1OP2, BAX, TXLNG, MYCBP2, FXR1, ARID4B, SRSF11, OSGIN2, KRAS, NDUFA11, PDIA4, SYTL2, ZDHHC17, UXT, FTH1, PSMB2, H1-4, DCP2, PRKAG2, MYL6, COPZ1, CLASP1, TPM3, ZNF384, GID8, ANXA7, DAD1, PAG1, PDXDC1, PRXL2C, TOR1AIP1, HNRNPA1, TXN2, CENPV, CS, RNF103, HLA-DRB1, HLA-A, PPM1A, TMC8, ENY2, SFMBT2, TRADD, TNIP1, MT-ND4L, CDC42EP3, TUBB, ORMDL1, KLF12, EP300, ADD3, AKNA, VAV3, ENC1, PLAC8, ARHGAP25, WAPL, HLA-E, LAG3, SNX18, DYNC1LI1, LSM4, CDC42SE2, RSBN1, VPS29, CCNT1, HMGXB4, IL15RA, ADGRG1, MVB12B, SEPTIN6, SRM, ARL6IP1, RYBP, JUNB, UBE2D3, ARPC4, CSNK1E, ARIH1, GTF2H2, ZNF394, TOMM5, IER5L, GSTM2, RGPD2, ULK1, RPS27, IFIT2, SRRT, POGLUT1, ZC3H8, KIR3DL2, SLC9D1, MED14, UBXN7, CUTA, ATP5MC2, CCL4L2, NT5C2, SH3BGRL, SELENOH, SNRPA1, LNPEP, DRAP1, ANXA6, PNKD, LAX1, COPA, MPPE1, C12orf75, CCDC167, ATP5F1B, MAPRE1, MRPS11, PABPC4, UCP2, UBE2A, ARHGEF1, TAX1BP1, KDM7A, SIK3, ISG15, MCTS1, CDC42, ETFB, OASL, TRPC4AP, BUD31, GOLGA7, COX6A1, FBL, NFKB2, HCLS1, BSG, CRIP1, AKR7A2, PRKRA, NAA38, YARS1, SRP72, SLC44A2, MICOS13, PIN1, NUDT1, DYNC1H1, BEX4, MGAT1, TIGIT, AREG, RAB1A, OTULIN, SYTL1, CCDC85B, GCC2, SNAP47, ERAP2, TMEM256, CDKN1B, PCSK7, SMCHD1, PPP2R5A, GCHFR, FAM53B, IFI44, WDFY1, POLR2A, EIF4A1, RPL37, DYNLT1, ENTPD4, RIPOR2, FAF2, SUCO, ELOVL5, RCSD1, PHC3, CDK16, NAPG, FAM168B, TAPT1, SNRNP70, UTRN, SLC38A2, UBE2D2, RCN2, LAMTOR4, NUP98, RCOR3, EIF3B, NAP1L1, RRBP1, MED26, HIPK1, KLRG1, PTPN4, UFD1, MX2, PNISR, SURF4, SPG11, IP6K1, SCAF11, PLXND1, HNRNPA2B1, PRDX1, EIF3J, CFL1, TMEM205, PLEKHB2, LST1, PRRC2C, SURF1, RSAD2, MAP1LC3B, ANXA2, CENPC, METRN, CREM, CCNL1, GNG5, RPL36, YAF2, CCDC88C, OSTF1, BLOC1S6, HMOX2, PNPLA8, ZNF32, UQCRC1, STAT3, NT5C3B, VAMP5, MCUB, CLEC2D, GTF2F1, CCM2, KIF20B, SAMD9, TBL1XR1, PHF10, DNAJB6, ATG13, CD84, BCL3, SERTAD1, CMPK1, UBE2Q2, TMEM123, HDGF, UROS, ARHGEF6, SAP30, DCAF5, TET2, SDCBP, PALLD, LAT, TRAPPC6A, AGPS, MYBL1, MPHOSPH10, FOXP1, CENPX, ECHS1, NUCLEOLIN, FEZ1, DOCK5, PAK1IP1, BLOC1S1, MYO1F, DUSP4, MPZL3, TNRC6A, RPL26, IFI35, MEX3C, RASA3, NUCB1, GPBP1L1, ARHGAP9, FYRD1, RPS27L, APOL2, CHD3, CEBPB, TENT4B, SKIL, PPM1K, ADIPOR1, AGL, CHD6, ACP1, MKNK2, IMPDH1, TMEM126B, NKAP, RAMP1, KRTCAP2, SETBP1, KHNYN, LYZ, ANAPC11, TAF10, MICOS10, TESC, CLDND1, HNRNPR, PDCD4, GTF3A, GADD45B, ACAA2, USPL1, STAM, DUT, ZFP91, RGPD5, MTA2, NBDY, ZNF292, ZNRF2, RNF10, FBRS, BLTP1, CACUL1, SEC14L1, CHD2, PDAP1, FAM169A, NXT1, NDUFB2, MRPL39, UBE2Q1, SEC63, CXCR4, GAPVD1, HLA-DPA1, FAM76B, FDX1, USP36, NR1H2, DYRK1A, NIPSNAP2, CNDP2, IFI27L2, CBLL1, GNG11, PSMG4, CLK1, SEC62, ENO1, BMAL1, GORASP2, APOBEC3G, PLCG2, RAB8A, PDCL3, IFT57, GINM1, CRCP, BCL7C, DUSP5, CYRIB, FBXO28, NDUFS7, PYURF, TRIM22, TBC1D10C, HMGB1, ALKBH5, SOCS1, ADNP2, SLC1A5, PMPCB, FMR1, EMP3, ATP2B4, LIPA, ZDHHC20, PRKD3, YTHDF3, TADA2B, OTUD5, TSPO, IRF9, PPIG, PCBP2, IL6ST, IGF2R, CALR, PPP1CA, RAB5A, GLUD1, PTBP2, CSK, FBXO3, S100A9, CD52, POFUT2, NKAPD1, JOSD2, USP34, BAZ1B, SLC66A3, SELENOK, CHFR, CD47, JMJD1C, LSM14A, CLIP1, ESYT1, SPAG9, TLE3, TMBIM4, IDS, STRAP, RBM33, ARF4, COPS3, HSPE1, RBMX, RNF4, RPL3, IL32, D2HGDH, MSI2, TXNL1, PTPN6, ACSL3, CEP78, SYNE1, H1-10, ST3GAL1, CTSS, FBXO6, MT-ND4, RASAL3, ANXA4, CD8B, GNG2, GTF3C6, ZNF644, OSBPL7, RER1, RIOK1, GSTP1, OAZ1, CCL4, SF3A1, PROSER1, ABHD15, SRPK2, APBB1IP, IL4R, PTPRE, ABCG1, ZNF580, SERF2, SNRNP48, MMP23B, RSRC1, ALG5, ABHD17A, ATP1A1, HNRNPH3, CYBA, SNX13, SEC23A, SH3KBP1, TSR3, SCFD1, ARHGDIA, TMEM141, USF2, EHBP1L1, FNBP4, HCFC1R1, LAMTOR5, GSPT1, GLG1, STX8, SUZ12, NLRP1, RANBP3, IRAK4, RAB2B, CERT1, EIF3D, VEZF1, NR3C1, NDUFA3, IRAG2, TMEM184B, PHF1, PRELID1, RNF167, RLF, STMP1, LATS2, PGP, AFDN, TMEM59, VCPKMT, CASK, SYNGR1, TCF7, KDM6A, BLTP3B, RGS1, TNIK, ANKRD36, ANAPC15, XAF1, RRAS2, ERI3, FASLG, ARPC5L, IPO5, LTN1, CPSF7, EIF4B, ZC3H15, ITSN2, ANKRD9, AHNAK, NUB1, BCAP31, SUPT5H, WDR48, RNASET2, APH1A, TBL1X, IRF7, LITAF, YWHAQ, ZNF708, LPIN2, TEX264, PSMD5, NFE2L2, WHRN, UBE2K, NISCH, MACO1, FAM13B, MINDY3, XRN2, STXBP3, LUC7L2, GGA2, RRP7A, SKI, HBA1, SON, FBXO33, LMAN2, MPV17, RNF130, FBXW11, ATP5MC3, CYBC1, GSAP, DBF4, AUTS2, MTCH1, SREBF1, RFTN1, MARCHF6, DPM3, BTG1, MAP2K2, COPS2, MGST3, BCR, HBB, ARRDC3, RBM38, POP5, CHPT1, ICAM3, CWC25, MAP3K2, CNOT8, MORF4L2, SYNE2, RALBP1, CDC26, CSNK2A2, CHKA, LAP3, GALNT1, S100A6, NDUFA2, THUMPD2, RBBP6, H2AC25, KDM3A, NDUFS6, ING3, CD2BP2, RSRC2, SIRAL2, USP7, DTYMK, PAFAH2, MMADHC, RALGAPA1, PI4K2A, JAK1, SSBP4, HLA-DRA, KRT10, SUCLG2, PDS5A, RARA, H4C3, TRAPPC1, DDX1, UQCRB, HLA-F, BRAF, STAT2, RPL37A, NUDT21, SHARPIN, KLHL28, PARP14, TPI1, TLE1, HTATIP2, GNAI2, RCHY1, DOCK2, SELENOW, MAP4K3, SPSB3, FOXJ3, MIEN1, ZMYM5, TADA3, ADAP1, FAM199X, ACAP1, RPL38, PPP2R3C, SENP2, HSD17B10, CREB3L2, TRIP12, RNF114, AXIN1, PLSCR1, DSTN, TP53I13, OXCT1, PPM1B, NHP2, NDUFB8, SPON2, CCT2, FAM107B, ID2, PLEKHJ1, JPT1, CASZ1, DDX24, AGTRAP, GPR174, RPS3A, FZR1, PLCXD2, ST3GAL5, SMG1, DCUN1D1, ITGAM, SPN, CORO1A, YBX1, UBE4B, CHD7, PSMA2, DGUOK, PLAAT3, ZNF451, COX17, RAB29, SLC66A2, RBM10, LAPTM4A, ARL2, OSBPL9, RICTOR, LBH, S100A10, PSMD12, YWHAE, TBCA, PSME1, ZMYM2, PTPRA, PRPF40A, IRF1, RNF149, NELFCD, SH2D1A, RNF126, PHF20, TMED9, CYLD, TPP2, KANSL2, KTN1, YY1AP1, NBL1, PTCD3, RREB1, RPS29, CRYBG1, PIM1, EIF3H, HACD4, RNPEPL1, TPT1, MRPS6, S100A8, RNF138, APBA2, EIF4EBP2, USP39, BLMH, IFRD1, PNRC1, EIF2AK2, KLHL18, ERN1, SEC24B, ATOX1, RBL2, TAGAP, MAPKAP1, METTL26, LAPTM5, RPN2, CHMP2A, STX5, TNFSF12, RNF44, CDK11B, CNIH1, MRPS21, SIGIRR, FOXK2, EFHD2, TMEM160, MYSM1, XAB2, COG3, COX8A, NFKB1, GNA13, RTF2, TAF2, CRTC2, LPCAT3, HDAC1, CCDC50, FYTTD1, CAVIN2, ARHGAP26, BNIP3L, GPSM3, TSEN15, GLIPR2, MRPS34, MACF1, ZNF778, NPEPPS, APBB1, INPP4A, CCNB1IP1, RAB8B, MYL12A, THBS1, ITGA2B, DOCK8, XRN1, YTHDC1, ABCD3, LUC7L, CHD4, NCS1, CLU, HSPA8, BIRC2, TRABD, RABGEF1, GBP4, TBCC, FOXO3, CAPZB, RNF115, GZMA, ILKAP, B3GLCT, DGKZ, CDK6, PPP6C, LMTK2, DIAPH1, LARS1, GSTK1, NOL11, TNFAIP3, ELF1, PIGH, CYTH4, PHAX, RPL34, GTPBP1, RELB, NDUFA9, STAG2, HLA-DRB5, CD81, WASF2, ABCF1, STAT4, RTRAF, TMED5, RANGAP1, LIMD2, CEP120, TMEM147, EVI2B, ATL2, TSPAN3, GLRX3, SRPRA, NICOL1, WDR37, PTPRC, RHOC, B2M, ATP5PB, C1orf35, ISCA1, CNOT6L, ISCU, ZFAND5, SCML4, UFL1, PRDX5, NOSIP, CMTM6, ARL16, ITGB2, TBK1, FLNA, SSH2, CD320, PSMB8, CD74, JAKMIP1, WDR43, CPEB4, HSBP1L1, MICU2, BPNT2, MAN1A1, EIF3M, RNF145, DPP7, DDX27, PRKCQ, PPWD1, SAMHD1, RBM15, TERF1, STX10, CD38, LIMS1, RGS19, CD226, USP12, TMX4, G2E3, TYW5, SHPRH, MAK16, CAST, TUT4, POLR2L, ITGB1, DDX18, MFF, EHD1, TMEM87A, PRMT2, SAR1B, TOX, ARL6IP4, ERCC1, CHD1, TXNDC11, MAP3K12, NELFE, ABRACL, BAZ1A, CSNK2B, OAS1, RTF1, SH3BP1, TRIM23, ZCCHC2, SH3BGRL3, INPP5D, PYHIN1, DENND3, CCL5, YPEL3, TMED7, SUN2, CD3G, SORL1, ATP5PD, STN1, EMD, BPGM, BUB3, CNPY2, BRD7, CD300A, AKT1, CASC3, BTBD1, TMEM243, SIVA1, RPL23, ZFAND2A, GYPC, S100A11, ZC3H14, TRA2A, MYDGF, MT1X, DHX9, GOLGA8B, EZH2, SQSTM1, CSDE1, WDR83OS, STAT5A, TP53BP2, GBP1, AP2M1, NEMF, FKBP11, SART1, IQSEC1, ZNF326, CORO1B, PER2, TM9SF3, OPA1, SNX3, APRT, KLHL24, CRY1, GRAMD1B, RAB5IF, GNAS, PTP4A1, SLC1A4, SLBP, RPL4, SECISBP2L, CARD16, GALNT11, ACTN4, DNM2, AGFG1, IMP4, TRAF4, TNPO1, HPS4, YME1L1, MRPL11, SLA2, SETX, CMPK2, AQR, HBS1L, SETD2, ERO1B, GIMAP4, SAP30BP, DKC1, BTG2, ABCF3, UBQLN1, MX1, VAMP8, IFIT3, ITGB1BP1, EEIG1, DENND10, MARCHF5, GBP5, ATG2A, SLTM, DGCR6L, MTMR14, SNU13, APPL2, ATP5MK, PTPN11, RNF216, CUL3, HINT1, SPCS2, NSMF, NAP1L4, ESYT2, SMG6, HEXD, EIF3L, LAMTOR1, NSA2, PARP9, P2RY8, IDI1, SAT2, RPL7L1, FGFBP2, TMEM230, FAM89B, PABPC1, FAM177A1, CCDC59, WDR45B, PRMT1, NDUFA13, CHMP1A, NAXE, FKBP2, INO80D, PLEKHA2, USP42, PIP4K2A, FOS, HNRNPC, KCTD9, WAS, SMARCA2, P2RX5, BTAF1, PDE4B, RRN3, HLA-DQB1, USP8, TMEM242, SELL, KMT2C, ADSS2, GATA3, BACH1, EIF4A2, DHRS3, COA8, FAM174C, YIPF5, ADAR, NCOR2, PAPOLA, MIB2, ARHGAP4, CCL3L1, ARLN, ZBP1, PFN1, EDF1, ATP5PF, RRAS, CAPNS1, HLA-C, LAIR2, CDC73, MAN2A2, TALDO1, GRK5, RBL1, GABPB1, IST1, SAR1A, CRNKL1, MARCHF7, ASXL1, DDX3Y, ARID4A, SDF4, TCF25, CIRSR, PNPLA2, VPS13C, POLB, PTMS, ILF3, POLR1D, ETHE1, TXN, TSPAN17, IFITM2, ZFAND2B, TMEM39A, BLVRB, EHMT1, PARP10, NOP53, USP22, PHPT1, PPCS, AFF4, RSU1, CPSF6, AOAH, SNRPA, CWF19L1, SHFL, ZRANB2, ELL, PRELID3B, PKN2, CASP3, GTPBP6, PARVG, NDUFS8, FIS1, PTGDR, BCL9L, HECTD1, PHACTR2, ZNF593, CKAP2, NUTF2, PEX14, SMARCD1, ZNF706, SSBP3, ZNF688, TMEM258, SFT2D1, PIKFYVE, POLE3, KAT6A, PIK3IP1, CEP95, TUBA1C, ATG5, TLK2, POM121C, RBPJ, FCRL6, IFIT5, OGFRL1, ARHGAP45, SMN1, NFKBIB, DDX6, NKTR, PIK3C2A, ITGA4, COMT, KPNA5, MAFF, LTB, SOS2, MAEA, GADD45GIP1, BTN3A2, PEPD, GDE1, SCAMP1, ZDHHC2, MTHFD2, RASA2, BTN3A1, OSTC, OAS3, HAGH, HCST, NDUFC2, LSM1, CREBBP, TCP1, SRSF4, NUP54, UBR5, PCMTD1, LSM3, PSMD11, YIF1A, RPL31, FXYD7, STUB1, SLC25A6, WIPI2, NUDT16L1, SF3A3, LCK, TOMM20, COXFA4, NCR1, F13A1, TOM1, STK10, QRICH1, FBXW5, RAB21, WBP11, RPRD1B, RASGRP2, TPM4, HSPB1, GTF2H5, FXYD5, RPS6, MEF2D, UBALD2, USP14, BSDC1, AKT2, ACADVL, IFI6, C15orf61, DUSP11, ATAD3B, AIP, USP16, CD48, TMEM41B, LENG1, OPTN, COX6C, C1orf21, HIF1A, PAXX, LSP1, ETFA, PSMC2, CTDSPL2, CCDC69, ARMC8, RIC3, NUCB2, PABPN1, MSL2, CTSW, NDUFAF3, NEU1, KIAA0232, CD63, BST2, YWHAB, PTPN22, SEM1, MAP3K8, HIVEP3, TLN1, GATAD2A, PRF1, HOPX, SHKBP1, SELPLG, CAMTA1, CAMK1D, ALOX5AP, EIF4H, TMEM259, SLC3A2, PHF12, HMGA1, TMEM208, CTSC, BEX2, DICER1, RPL17, ANXA1, TMF1, DDIT3, CAPN7, FOSB, PEBP1, RPL35A, EIF3F, MDM4, PPIA, ATP2B1, STRADA, ZBTB11, CYB561D2, FAM91A1, BRF1, KIF13B, ZC3H12A, NME1, TMEM156, FCGR3A, WRN, RC3H1, BUD23, ARHGEF7, MT-ND5, ANP32E, POLR2I, ASCL2, C16orf54, DMTF1, SGTB, CD164, KLF13, EIF4EBP1, POLE4, REL, NDUFB6, ATG4D, GIMAP7, IFITM1, ZNF428, ARFGAP3, TBC1D23, COX7A2, PKM, OCIAD2, OGFOD3, TOMM7, GALNT2, SP3, ZNF331, POLR1F, AP2S1, GABARAPL1, GAPDH, PNPT1, TSEN54, SEPTIN9, FNIP1, PDCD6, IDH2, SAMD3, PPP3R1, MYOM2, WTAP, AP2B1, ITGAL, SMDT1, BANF1, TYROBP, RAB22A, DYNLL2, SUGP2, TAPBP, MT-ATP8, TRAF3IP3, THAP12, VIM, RALA, HSH2D, DBI, ANKRD13D, MARCHF2, CD160, CCNK, ZNF721, PSME2, USP11, CNPY3, ATL3, PYCARD, FURIN, PLGRKT, BRD9, RNF38, IRF4, PFDN2, PTK2B, HMGXB3, HAT1, SELENOF, OTULINL, ATP13A3, RAB27A, TAP1, REX1BD, TSTD1, SLC25A36, H1-2, DIP2A, STIM2, DHX29, IFI44L, CDC37, NFIL3, ZNF683, ITPRID2, EID1, EPSTI1, FYB1, ATP6V0E1, KLHL20, RELA, TRIM13, SLU7, RAB4A, RBCK1, SPATS2L, LRRC37B, TMEM120B, TAF15, CASP1, PRKX, IFNGR1, PRR13, PPIL4, PRR5, TCAF2, RPS4Y1, OSBP, RNF213, PTPN18, YJU2B, TBCB, PPP4R2, BNIP2, CDK17, ATF4, ANKRD28, JADE1, CACYBP, CCDC91, OS9, EML4, RAD54L2, CDADC1, ZBTB10, LCP1, CD44, PPP1R15A, ATRAID, IRS2, MAN2A1, DENND2D, CCDC88B, SMU1, VPS51, PDIA6, CEBPZ, DDI2, ARHGEF3, DMXL1, HIKESHI, INPP5K, BZW1, NTAN1, PHF3, LGALS3, PBDC1, MTLN, DLD, RPS20, MAPKAPK2, CLIC3, RPL24, IL21R, SNF8, CARD8, NCAM1, MTSS1, DBNL, GFPT1, ITCH, DDT, MAX, PRPS1, RSL24D1, N4BP2L1, MAPKAPK5, CTBP1, DPH7, SDF2L1, SPTLC1, IER2, MAP2K7, CENATAC, DNAJB11, NOP58, PSMG1, FOSL2, GTPBP4, WARS1, PRDM1, AURKAIP1, FHIP2A, MRPS12, ZBTB20, SPEN, PLAAT4, PSMB9, GALC, ASB8, ITGAV, OFD1, CDKN2D, NUP214, NIBAN1, MORF4L1, EVL, ROMO1, SERPINB1, CCDC107, PSMB7, CFAP97, CCNH, HMCES, ACTB, TTC21B, DCP1A, ITGB7, GOSR1, ELL2, DOCK11, CISD3, SHISA5, UBE2L6, POLR2F, CDC25B, SH3BP5, XPO6, CD2, DYNC1LI2, ANXA5, VPS26A, MSN, DDX46, REXO1, EXOSC9, CTPS1, DDOST, ABI1, CDK2AP2, CCDC93, GBP2, RLIG1, STX11, COPS8, TIPRL
